Source: Rummagene, which extracts columns of genes from supplementary tables. Genes are given as human symbols even where the study used another organism, and not in the table's order.

Genes (40): CCT6A, APOA1, CAT, RTN4, PEBP1, PDLIM5, TNNI1, ILK, MYL3, SYNPO2, CSRP3, DES, TPM3, YWHAE, GYG1, MYBPH, TNNI2, ALDOC, TPM1, PGP, EHD2, PGAM2, HSPA1A, ENO2, EEF1A2, AKR1B1, PYGM, HSPA8, MYOZ1, F2, MYOM1, FHL1, MYH15, MYL1, SCN2A, MYOT, MIF, PDLIM3, PADI2, AHSG
Column: genes-13-01853.nxml--Unnamed_0
Caption: 1.91 log2 fold change (FC); FDR ≤ 0.10; Figure 2 and Table 3 and **Table 4**  Differentially expressed muscle proteins (DEP) located in the myoplasm of Standardbred horses susceptible to recurrent exertional rhabdomyolysis compared to control. Proteins are identified by their gene ID and protein name, log2 fold change (FC) and the p value adjusted for multiple comparisons are provided (FDR < 0.10). * indicates DEP that were also differentially expressed genesSarcomereThick and thin filamentsMYL1TNNI1TPM3LOC100062893TPM1MYOM1MYL3TNNI2MYBPHZ discCSRP3FHL1MYOTPDLIM3PDLIM5DESMYOZ1SYNPO2MetabolismPolysaccharidesAKR1B1ENO2PGAM2ALDOCPYGMGYGProteinGOT1 *PADI2LipidPGPAntioxidantPRDX2 *CATHeat Shock factorsHSPA8HSPA1AInflammationRTN4MIFOtherMYH15AHSGSPI2LOC100065068EEF1A2PEBP1YWHAEEHD2APOA1HBAF2CCT6AILK

Paper: PMC9601720
